Paper: PMC8502405
Source: Rummagene, which extracts columns of genes from supplementary tables. Genes are given as human symbols even where the study used another organism, and not in the table's order.

Column: 12967_2021_Article_3090.nxml--Gene
Caption: genes are discovered for four cancers after incorporating the eQTL information of GTEx (Table **4**)  Summary information for associated genes for the four cancers identified by different testsCOL9A1MSANTD2LMBRD1RP11-1391J7.1CTA-407F11.6KIAA1841FAM161ACOMMD1CTC-338M12.5
Genes (6): COL9A1, COMMD1, FAM161A, LMBRD1, MSANTD2, SANBR
